Paper: PMC4785524
Gene lists read by software from the paper's tables and supplementary files (Rummagene). Names were converted to human gene symbols, whatever the organism studied; row order is not kept.

Column: hgv201420.nxml--JS_Type
Caption: mutation spectrum that causes JS and JSRDs in Arabs. Mutations in 15 out of **2**  List of pathogenic mutations responsible for JS and JSRDs among ArabsINPP5EAHI1NPHP1CEP290TMEM67RPGRIP1LCC2D2AKIF7TCTN1TMEM237CEP41TMEM138C5orf42TCTN3CSPP1
Genes (13): AHI1, CC2D2A, CEP290, CEP41, CPLANE1, INPP5E, KIF7, NPHP1, RPGRIP1L, TCTN1, TCTN3, TMEM237, TMEM67

Column: hgv201420.nxml--Gene_symbol; hgv201420.nxml--Genes
Genes (15): AHI1, CC2D2A, CEP290, CEP41, CPLANE1, CSPP1, INPP5E, KIF7, NPHP1, RPGRIP1L, TCTN1, TCTN3, TMEM138, TMEM237, TMEM67

Column: hgv201420.nxml--JS_type
Genes (14): AHI1, CC2D2A, CEP290, CEP41, CPLANE1, CSPP1, INPP5E, KIF7, NPHP1, RPGRIP1L, TCTN1, TCTN3, TMEM237, TMEM67
